Gene lists read by software from the paper's tables and supplementary files (Rummagene). Names were converted to human gene symbols, whatever the organism studied; row order is not kept.

Genes (6): CAT, CGA, UGT8, GLYAT, GAA, TSHZ1
Column: cmar-13-9189.nxml--Haplotypes
Caption: of the three METTL14 gene SNPs are linked to ALL risk. As shown in **Table 3**  Association Between Inferred Haplotypes of the METTL14 Gene and ALL RiskNo.%GATGAACATCAAGGTGGACGTCGA

Paper: PMC8684373
